Source: Rummagene, which extracts columns of genes from supplementary tables. Genes are given as human symbols even where the study used another organism, and not in the table's order.

Genes (13): KIF13A, TOGARAM2, EML4, STK39, EZR, GLI3, PKHD1, RIPOR2, DCTN1, LDLR, KCND2, KIF5B, STRN
Column: tlcr-13-06-1296-supplementary.pdf-0-Unnamed_0

Paper: PMC11225051
